Gene lists read by software from the paper's tables and supplementary files (Rummagene). Names were converted to human gene symbols, whatever the organism studied; row order is not kept.

Genes (24): AMBN, ANKS4B, CCDC33, CDHR5, CLRN3, DCAF12L1, DEFA5, FGF4, HHLA2, HNF1A, IGFALS, KRT28, KRT81, LRRC31, LRRTM1, MS4A8, MYO7B, PIGR, SERPINA4, SLC3A1, TCHHL1, TM4SF4, UGT2B7, VIL1
Column: Table_1.xlsx-DDRmt_regulated-Unnamed_1
Caption: was associated with a worse outcome in the cervical patients from TCGA database ( **Supplemental Figure 1**)  Click here for additional data file

Genes (10): CDHR5, CSN3, DEFA6, MUC13, MUC5AC, MUC6, MUCL1, PGC, TFF1, TSPAN8
Column: Table_1.xlsx-DDR_hubgenes-Unnamed_1
Caption: was associated with a worse outcome in the cervical patients from TCGA database ( **Supplemental Figure 1**)  Click here for additional data file

Genes (10): ANKS4B, CDH23, CDHR5, DLX2, GFAP, MYO7B, NKX2-2, PAX2, SST, USH1C
Column: Table_1.xlsx-Ragnum_hubgenes-Unnamed_1
Caption: was associated with a worse outcome in the cervical patients from TCGA database ( **Supplemental Figure 1**)  Click here for additional data file

Paper: PMC8782566
